Paper: PMC11902304
Gene lists read by software from the paper's tables and supplementary files (Rummagene). Names were converted to human gene symbols, whatever the organism studied; row order is not kept.

Column: sensors-25-01560.nxml-Table_2-Trained_Value; sensors-25-01560.nxml-Table_3-Coefficient_Case_4
Genes (8): C12orf57, C3, C7, C2, C9, C5, C6, C4A
